Paper: PMC8542044 (part 2 of 2)
Source: Rummagene, which extracts columns of genes from supplementary tables. Genes are given as human symbols even where the study used another organism, and not in the table's order.

Column: 41419_2021_4290_MOESM3_ESM.xlsx-Table_S5-Table_S5_RNAseq_analysis_of_TRIM28_KO_HT-29_cells_and_TRIM28_WT_S473A_and_S473D_reconstituted_TRIM28_KO_HT-29_cells_treated_with_TSZ
Caption: Quantitative mass spectrometry analysis was performed at indicated time points (Fig. S**1**)  Supplementary tables
Genes (453): SOCS3 IDS RASGEF1B ATP2B4 SLC6A12 SH2B3 PNPLA8 NFIL3 PI3 ABTB2 ARID3B SQSTM1 SBNO2 ZFP36L1 AREG TMOD1 RASGRP3 JAG1 BCAR3 CX3CL1 VEGFA CAPRIN2 JUNB CTSS DNAJB9 MUC17 PDGFB ZEB1 HMGCS1 IL17C AKR1C2 BHLHE40 RASSF8 DENND5A FRMD4B MAFA SPRR3 TMEM217 FNDC3B DDIT4 CD55 DDR1 GEM EID3 SAT1 KLF10 GAREM1 ADGRF3 PRDM1 AMZ1 CXCL3 ARRDC3 MAFF RASSF6 PLAUR ICOSLG REL LYPD3 FOS IFNAR2 NR1D1 LAMC2 PTHLH RNF223 CSRNP1 DRAM1 CEACAM7 SDC4 TNNC2 SEMA7A NPC1 TENT5C SQLE PIM3 PDLIM4 JCAD EIF1 CPEB2 IL15RA PLPP3 CDKN1A SLC25A25 ZBTB20 PTGES TXNRD1 ASS1 TRIM36 SMAD3 RELA TNC EEIG1 NDRG1 IFNL1 FOXO3 PLAU SERTAD2 ERO1B JUND CREB5 BTG3 RYBP RAB30 KLF11 KLF4 NR4A1 TRIM29 ZC3H12C SRXN1 PRSS22 CSF2 TYMP ARL4C LSMEM1 TEC MCL1 KCNE5 HSPB8 EPSTI1 PHLDA1 EREG SYNGR3 MXD1 GADD45A ARL14 LAMP3 NFATC2 WNT16 MMP7 ISG20 GABARAPL1 FRZB SLC15A3 HUS1B RGCC NR1H4 GBP1 CCL22 KLHL24 SDR16C5 DHRS9 TNIP1 PER1 RASD1 MPZL3 DUSP5 C16orf46 H2BC8 RND1 GAB1 EFNA1 ZBTB43 CLDN1 ZFP36 ITGB8 LIPG ITGAV CREBRF GBP4 PIK3CD FHIP1A ATF3 DNAJC12 PDE10A ADM NRP2 TNFRSF10B SERPINE2 RASSF9 DCAF4L1 PIM1 KDM6B BCL6 PPARD GDF15 HAS2 GOLGA7B PROX1 H2AC20 CDKN2B SLC25A22 BACH1 KRT6B ZNF529 TM4SF1 NOCT LYST PLK3 MSANTD3 APOBEC3B PLCXD2 CDC42 TP53INP2 RHOF HIVEP1 SIRT1 CCN3 SLC38A2 TBC1D22B LIPK TAF4B CCL20 MTSS1 OCLN NPC1L1 PPP1R15A MMP13 GLS TRIB1 IL2RG OPTN RAPH1 NFAT5 PTGS2 ITPKC SPSB1 N4BP3 RBPMS2 CEBPB IRAK2 ZNF697 ZBTB10 DEPP1 SERPINB9 ZSWIM6 BIRC3 MOB3C RSAD2 SGPP2 ADRB2 SLC45A1 SYNE1 SERPINE1 EMP1 SMOX ALOXE3 DUSP1 CXCL16 ELL2 CD59 MAPK6 BTBD19 IL36RN PHKG1 TRAF1 CNKSR3 RCAN1 TNFAIP8 CXCL2 COQ10B JUN TMEM238L PBX4 TNFRSF10A IFNGR2 JSRP1 CYP3A5 CXCL8 NCEH1 RHOB IL1RN CAVIN4 ICAM1 GJB3 SDCBP2 KLF2 SPRY4 CXCL6 KCNK1 CLDN6 PMAIP1 NFKBIE DUSP10 NCF2 REN RELT BCL3 PFKFB3 KLHL21 FOSL1 ANKRD36C NR4A2 TRAF6 KIAA1549L C5orf52 G0S2 SH2D5 HIVEP2 CD83 JMJD1C HBEGF LDLR STAT5A PTGER4 TNNT2 TUBB2B NINJ1 PODXL NFKB2 BTG1 MCF2L2 NEURL3 CSF1 ZNF114 CD274 CDCP1 ERN1 WFDC2 IL4I1 SYBU SAMD4A NIBAN1 GPAT3 RAP1B CLCF1 LIF MAFK KDM7A RASGRP1 TRIM2 MSMO1 TNFAIP3 SOCS2 SPRR1B HES7 CHAC1 INSIG1 LBH TRIM22 ZNF699 NFKBIA APOE C11orf91 FOXO1 FEM1C IL32 PHLDB2 ELOVL7 FOXD1 IL23A TNFAIP2 ITGAM GLIPR1 DIO3 EMP3 SLC18A2 AKAP12 RPA4 PPTC7 GCOM1 IRS2 PTAFR RELB LDAF1 RNF19B ZSWIM4 THBS1 SOX30 SFN RFFL CXCL11 SOCS1 OSBP2 AKR1C1 TIPARP SEMA4B BCL10 DDIT3 SLC35G2 SLC22A4 TCP11L2 FBXO32 FGD6 TUBB2A PNRC1 AEN GCLC ZBTB21 GRB7 FOSB B3GNT5 YPEL5 BEST1 AP3B2 LAMB3 YOD1 RAET1L IFIH1 SPOCD1 CXCL10 S100A3 C3 SLC9A2 GADD45B FNIP1 UNC5B ETS1 SERTAD1 GJB4 CITED2 BBC3 CD79A IL6ST CXCL1 OASL RGMA SOWAHC CXCR6 ZBED2 TICAM1 HERPUD1 SDCBP OSGIN1 KLF6 GNA13 RIPK2 NDUFV2 PPP1R15B PSTPIP2 ARHGAP42 PLEKHF1 KLF9 ASNS PRMT2IP NAV3 OTUD1 ABL2 KRT17 HDAC9 IFNGR1 CEBPD TSC22D2 C3orf52 SERPINB8 HSPA6 IL6R ARRDC4 DEDD2 UGCG LPIN1 ERRFI1 CYP51A1 TMEM158 NEDD9 LAMC1 NAV2 NABP1 NFKB1 LOXL4 SEC14L2 UNC13A NCR3LG1 IL27RA MAP2K3

Column: 41419_2021_4290_MOESM3_ESM.xlsx-Table_S5-Unnamed_2
Caption: Quantitative mass spectrometry analysis was performed at indicated time points (Fig. S**1**)  Supplementary tables
Genes (459): C3orf52 MAPK6 EPSTI1 CLDN1 KLF9 FNIP1 CREB5 GRB7 RPS18 RCAN1 PTGER4 HIVEP2 COQ10B NAV3 SLC45A1 TYMP YOD1 DEDD2 MCF2L2 TMEM217 SERPINB9 NABP1 ATF3 CXCL11 CDC42 ADRB2 ERO1B RBPMS2 RAET1L NFIL3 PBX4 SOCS3 DDIT3 CD83 SLC22A4 TIPARP IFNGR1 YPEL5 S100A3 SPRR1B IFIH1 RNF19B SQLE FOSB LYST FOXO1 PHLDA1 RNF223 FOXO3 NR4A1 OPTN IDS LPIN1 TEC TRIM2 CDKN1A TRIM29 PDGFB LAMP3 LAMC2 PER1 RYBP ZBTB43 GLS PROX1 GNA13 ITPKC HBEGF CTSS ITGAM CXCL10 LIPK PMAIP1 TNFAIP2 EEIG1 KLF10 SAMD4A N4BP3 IL23A LAMB3 PIM3 STAT5A BCL10 MUC17 MAFA CDCP1 C5orf52 IL15RA PRMT2IP HSPA6 KLF6 TMEM238L TP53INP2 EFNA1 PLK3 TNFRSF10B KLHL21 NR1D1 PLAUR TNNT2 HES7 SYNGR3 H2AC20 MTSS1 RASSF8 TMOD1 GOLGA7B KCNK1 PLAU TAF4B KCNE5 NFATC2 RND1 VEGFA IL6R EIF1 SPOCD1 AKAP12 ZBTB21 EMP3 NFKB2 LIPG DUSP10 JUN ASNS NDRG1 ATP2B4 CYP51A1 SPRY4 LSMEM1 JCAD PNRC1 TAPBP NRP2 DIO3 NINJ1 WFDC2 PPARD RPA4 SOCS1 JUNB SLC15A3 JAG1 NEURL3 LDLR MSMO1 TCP11L2 SEMA4B MXD1 FRZB NR4A2 TUBB2A RASSF6 CLCF1 KLHL24 PODXL TNIP1 TM4SF1 GCLC IFNAR2 SIRT1 SBNO2 GCOM1 GBP1 SERPINE1 SLC38A2 IFNL1 NDUFV2 SLC35G2 ADM C3 DEPP1 CSF2 IFNGR2 PIK3CD BCL6 LAMC1 CAVIN4 HAS2 SYNE1 MPZL3 TNC MAFF FRMD4B KDM6B CXCL8 PFKFB3 JUND GADD45A NCF2 TRIM36 INSIG1 DNAJC12 PDLIM4 IL27RA WNT16 EID3 SQSTM1 SFN RHOB SDCBP CYP2B6 ARHGAP42 ITGB8 ZSWIM6 ABTB2 MAFK PRDM1 PSTPIP2 BTG1 KRT6B ZNF114 DRAM1 LBH CPEB2 TUBB2B ARRDC3 DUSP1 GADD45B RASD1 ABL2 SOCS2 RSAD2 CX3CL1 IL2RG IL32 SRXN1 CLDN6 LIF ARRDC4 IL1RN ITGAV NFKBIA SLC18A2 UNC13A APOE MAP2K3 RAB30 GJB4 NFKB1 ZFP36 FEM1C C11orf91 CD274 SERPINE2 GABARAPL1 BCL3 TXNRD1 MCL1 RIPK2 JMJD1C CYP3A5 TRAF6 GLIPR1 CXCL2 ISG20 KLF4 HUS1B ADGRF3 PTHLH IL6ST ZNF697 ZSWIM4 FOXD1 NFKBIE DENND5A PNPLA8 PI3 PDE10A SLC9A2 SDR16C5 G0S2 ALOXE3 KLF2 C16orf46 SEC14L2 CEBPD CD79A RELB UGCG ZBTB20 LDAF1 SLC6A12 RASSF9 AEN TNFAIP8 OSGIN1 ETS1 ICAM1 RELA PLPP3 SERTAD1 EMP1 ZFP36L1 NAV2 LOXL4 ARL4C CXCL16 BCAR3 HERPUD1 MMP13 NCEH1 SPSB1 RELT TRAF1 MMP7 FOSL1 CXCL3 ARL14 NFAT5 THBS1 PPP1R15B PTAFR DUSP8 SEMA7A BTG3 ERN1 OSBP2 FHIP1A BBC3 NOCT SERPINB8 KLF11 HDAC9 BTBD19 SOWAHC ZBTB10 CD59 SYBU ELOVL7 ZBED2 TNNC2 RHOF SH2D5 AP3B2 CREBRF BHLHE40 NR1H4 CDKN2B IL4I1 TNFRSF10A AMZ1 NIBAN1 CAPRIN2 ZC3H12C CD55 BACH1 ZEB1 LYPD3 KRT17 SPRR3 PHLDB2 DHRS9 CCL22 IL17C MSANTD3 JSRP1 GAB1 MOB3C OCLN AKR1C1 SLC25A25 CXCL1 RASGRP1 DCAF4L1 ARID3B SLC25A22 ZNF529 MUC2 BEST1 ASS1 GEM RAPH1 NPC1 NCR3LG1 IL36RN FGD6 SERTAD2 SH2B3 SOX30 KDM7A ERRFI1 TICAM1 GDF15 EREG GAREM1 RGMA PPTC7 TENT5C CEBPB GBP4 SDCBP2 IRAK2 TSC22D2 RASGRP3 AREG HLA-B ELL2 FBXO32 SDC4 NEDD9 PIM1 SOD2 PRSS22 CSF1 ANKRD36C FOS SMAD3 PLCXD2 POLA2 DDIT4 AKR1C2 SGPP2 OASL TBC1D22B HMGCS1 UNC5B CNKSR3 PLEKHF1 GPAT3 PTGES REL CEACAM7 TRIB1 CSRNP1 PTGS2 REN NPC1L1 CHAC1 GJB3 PPP1R15A CXCR6 FNDC3B DDR1 IRS2 B3GNT5 KIAA1549L TRIM22 TNFAIP3 RASGEF1B ZNF699 DUSP5 ICOSLG RAP1B PHKG1 TMEM158 RGCC HSPB8 RFFL BIRC3 HIVEP1 CITED2 OTUD1 SMOX DNAJB9 APOBEC3B CCL20 CXCL6 SAT1

Column: 41419_2021_4290_MOESM3_ESM.xlsx-Table_S5-Unnamed_17
Caption: Quantitative mass spectrometry analysis was performed at indicated time points (Fig. S**1**)  Supplementary tables
Genes (280): SACK1E HOXC6 RNF170 C8G FAM151A POGLUT2 VASH2 CCDC163 GAS2 ZNF391 IRAG1 IHH SOSTDC1 KLF8 POU2AF1 ZNF630 FZD8 ARHGEF37 RFXAP ST6GALNAC1 ETAA1 CFTR SLITRK6 CHST4 ZNF442 DIXDC1 EID2B SP5 ZNF214 ANKRD65 TRPV1 C17orf113 ADRA2B ZNF19 ABCA1 LNP1 ZSCAN30 DZANK1 CRIPTO SPMIP4 EPHB3 DCST1 RIBC2 ZNF572 GPER1 SPEF2 BATF2 ANKRD24 PVRIG IFT70B TMOD4 PSRC1 CLRN3 PTPRO GRAMD2A IRAK1BP1 HOXA13 SPATA6 AQP6 ASTN2 RND2 KRTAP4-1 CPLANE2 ELN RBBP8NL ABCC2 POLI PPP1R3E CYSRT1 KCNE3 CYP2W1 HOXB5 SH3GL2 ZNF573 SYP PRICKLE4 ZNF599 KCTD18 AQP2 SLC47A2 MEIS1 DLK2 SEC31B ZNF30 VWA5A BOC CDX2 CYP4V2 CDH23 CFAP144 GDPD1 ZNF132 ZNF233 FSIP2 OSGEPL1 KHK C1QTNF3 SPAG8 AGR3 PIF1 LRRC45 CD14 OTULINL KAT14 FAM78A NHERF4 NUDT6 CCDC188 PRR15L HOXC4 SLC37A4 CNPY4 SLC26A2 BDNF ZBED8 NEIL1 NEURL1B DNAAF8 SLC38A11 SPATA25 MAP2K6 SUOX ZNF772 DNAAF10 RTN4IP1 PDZD7 DNAAF11 SBK1 POU2AF3 FREM2 C1QTNF12 DHRS13 SLC15A2 LRRC10B CDKN2C ZNF836 FZD1 FBXL16 ZNF302 ZNF554 IFT70A SLC46A3 C1GALT1C1L DNAJB5 BRME1 CLN3 MORN4 ITPKB BTBD8 TSHZ1 PHETA2 KLHL27 MEIS2 CHD9NB ELAC1 DEGS2 PEX11G CALHM2 TCEANC2 B4GAT1 RASA4 SLC40A1 SSTR5 ARHGEF39 PXMP4 CYP39A1 HESX1 PPFIBP2 ADAMTS7 CES3 ZNF658 C12orf60 NR0B2 PBX1 DNAJB13 ZNF69 ASCL2 BIN2 ADAMTS6 AMIGO1 PLSCR4 ASPRV1 ENC1 FRMPD3 GPR173 CRYGS FAM171A2 CTNNA2 ZFP90 DUSP19 ATPSCKMT LIPT2 C21orf58 MXD3 SENP8 CEL LRRC37A2 CCDC30 LRRC66 FAM167B USP6 YJEFN3 NBPF1 CARD14 TINAG GAL3ST1 CEP126 RXFP4 ZMYM3 ACBD4 ZNF563 ANXA13 TSSK6 CYP2U1 GRAMD1B HEXIM2 DHFR2 AK7 C2orf72 HR FGF9 DCLRE1A CLDN2 APH1B CLCN4 FZD2 SP6 FZD3 E2F8 C11orf71 MRAS EVI5L MISP3 SAMD13 C11orf21 HOXB13 PRIMPOL PDX1 MGAT3 ZNF18 BCDIN3D C2orf81 SLC16A14 PROZ ADH1C ZNF577 ANKHD1-EIF4EBP3 NAPSA GJB1 FAM227A MTRES1 ZNF792 GPRASP3 SLC1A7 ZKSCAN3 VMAC C9orf152 PRKACB ADRA2A HOXB8 ACACB TPRG1 SOWAHA ZNF429 TMEM139 GPA33 HENMT1 ACP3 LONRF2 LRFN1 ZNF862 NAT1 PIK3C2B SUSD2 CENPS-CORT POU5F1B EME1 BIVM EVL HRCT1

Column: 41419_2021_4290_MOESM3_ESM.xlsx-Table_S5-Unnamed_19
Caption: Quantitative mass spectrometry analysis was performed at indicated time points (Fig. S**1**)  Supplementary tables
Genes (284): DCLRE1A GRAMD1B SLC1A7 PSRC1 ZNF836 ZNF19 ZNF563 E2F8 CYP4V2 MEIS1 SLC26A2 ZNF599 OTULINL CFTR GDPD1 POLI FRMPD3 ZNF214 FAM167B CARD14 SPATA25 APH1B LONRF2 SENP8 SOWAHA ENC1 GPA33 ANKHD1-EIF4EBP3 HEXIM2 C1QTNF12 TMEM139 IHH KHK RXFP4 CLCN4 PPP1R3E EPHB3 OSGEPL1 ZNF18 ZNF630 PRKACB SLC15A2 KRTAP4-1 KLHL27 ZNF302 PDX1 ADAMTS7 NEURL1B ANXA13 LRRC10B ADAMTS6 FREM2 ELAC1 SUSD2 ARHGEF37 C11orf71 CRYGS RGS5 NHERF4 PRR15L ACBD4 ZNF554 LRRC37A2 GJB1 HOXC4 FSIP2 CDKN2C AQP6 EVL ADH1C C2orf81 GAS2 DNAAF11 TINAG FGF9 CCDC30 SPEF2 TSSK6 PLSCR4 NEIL1 RASA4 EME1 ZNF385C HESX1 CYSRT1 TPRG1 HRCT1 MXD3 SLC40A1 SEC31B EID2B HOXB13 ETAA1 PBX1 SPMIP4 CLN3 TSHZ1 BTBD8 DNAJB5 C11orf21 RIBC2 PIK3C2B VMAC BOC C2orf72 AK7 EVI5L ASCL2 MORN4 KAT14 ZNF658 DHRS13 KCTD18 CLDN2 DNAAF10 DIXDC1 ARHGEF39 ZNF69 RND2 ST6GALNAC1 GPR173 ZKSCAN3 POU2AF1 BDNF RBBP8NL CYP2W1 ZNF572 IFT70A PPFIBP2 BCDIN3D SYP CYP39A1 MTRES1 YJEFN3 HOXC6 PHETA2 ZNF792 SLC37A4 C1GALT1C1L LRFN1 IRAK1BP1 ZMYM3 HR ZNF573 ZNF772 DUSP19 FZD3 CNPY4 RNF170 FAM151A NR0B2 ABCA1 CFAP144 C12orf60 PDZD7 CD14 CEL ASTN2 ANKRD65 MISP3 AGR3 DLK2 MEIS2 MAP2K6 SPATA6 DZANK1 PIF1 POU5F1B AMIGO1 NAT1 DCST1 CYP2U1 FAM227A BIN2 ZNF391 LNP1 NBPF1 SH3GL2 SACK1E DEGS2 BIVM PEX11G DNAJB13 FZD1 ARMCX5-GPRASP2 GAL3ST1 ACACB ABCC2 C1QTNF3 AQP2 PROZ PTPRO SLC38A11 CALHM2 CRIPTO ASPRV1 DHFR2 KCNE3 PVRIG ZBTB9 SP5 BRME1 CES3 C17orf113 ATPSCKMT SBK1 CCDC188 ITPKB ELN NUDT6 SLITRK6 ZBED8 SSTR5 ZSCAN30 ADRA2A ZNF442 CHST4 ZNF577 KLF8 TRPV1 RTN4IP1 IRAG1 SLC16A14 FAM171A2 ACP3 CLRN3 SOSTDC1 ZNF132 SLC46A3 HOXB8 GRAMD2A BATF2 TMOD4 CPLANE2 MGAT3 SLC47A2 USP6 LRRC66 PRICKLE4 LRRC45 SYNGAP1 SP6 CCDC163 VWA5A DNAAF8 ZNF233 SPAG8 GPRASP3 CENPS-CORT C8G ADRA2B CDH23 NAPSA LIPT2 ZNF429 ZNF30 B4GAT1 SPC25 SUOX FAM78A MRAS ANKRD24 HOXB5 PRIMPOL TCEANC2 C21orf58 CTNNA2 POU2AF3 PXMP4 FZD2 ZNF862 VASH2 HOXA13 POGLUT2 CDX2 ZFP90 RFXAP FZD8 SAMD13 GPER1 FBXL16 HENMT1 CEP126 C9orf152
